Gene lists read by software from the paper's tables and supplementary files (Rummagene). Names were converted to human gene symbols, whatever the organism studied; row order is not kept.

Genes (24): BBS9, C12orf57, C2, C3, C4A, C5, C6, C9, CD82, CKLF, CNOT11, IL2RG, ILK, MIEN1, NUCLEOLIN, PLAC8, POLD3, POLR3E, POLR3F, POLR3H, STXBP1, SUPT20H, TBL1XR1, ZNF398
Column: spectrum.00747-25-s0001.xlsx-BC_group_54_VS_AC_group_53-Unnamed_18

Paper: PMC12889030
